Paper: PMC5901974
Source: Rummagene, which extracts columns of genes from supplementary tables. Genes are given as human symbols even where the study used another organism, and not in the table's order.

Column: nihms919076.nxml--Location_of_lead_SNP
Genes (5): BACH2 CLEC16A MICB NDFIP1 STAT6
